Paper: PMC11321658
Source: Rummagene, which extracts columns of genes from supplementary tables. Genes are given as human symbols even where the study used another organism, and not in the table's order.

Column: ADVS-11-2309471-s015.xlsx-S10A-mac_markers-gene
Genes (37): AQP9 C1QA C1QB C1QC C1orf54 CADM1 CCL19 CCL3 CCL4 CCL4L2 CCR7 CD163L1 CD1C CD80 CLEC10A CLEC9A COL1A2 COL3A1 FCER1A FCN1 FUCA1 HLA-DOB IGFBP7 IL6 INHBA LAD1 LAMP3 LGALS2 LGALS4 S100A12 S100A8 S100A9 S100B SELENOP SOD3 SPARC VSIR

Column: ADVS-11-2309471-s015.xlsx-S10B-epi_markers-gene
Genes (1422): A1CF ABCC5 ABCC8 ABCG2 ABHD14B ABHD3 ABRACL ACAA1 ACAA2 ACADS ACHE ACOT8 ACP1 ACSL5 ACVRL1 ADGRG6 ADH1C ADH5 ADIRF ADRA2A ADTRP AFAP1L2 AFMID AGPAT2 AGR2 AGR3 AHCYL2 AK1 AKAP19 AKR1B10 ALDH1B1 ALDH2 ALDOA ALKBH7 ALOX5 AMACR AMN ANAPC11 ANAPC5 ANK2 ANKRD40CL ANO7 ANP32A ANP32B ANPEP ANXA11 ANXA13 ANXA2 ANXA4 ANXA7 AOC1 AP1S1 APEX1 APH1A APLP2 APPL2 APRT AQP8 ARC ARF1 ARF3 ARF4 ARF5 ARFGEF3 ARHGAP4 ARHGDIA ARHGEF1 ARHGEF38 ARL14 ARL4A ARL5B ARL6IP4 ARPC1B ARPC2 ARPC3 ARPC5 ARSL ASCL2 ASF1B ASPM ASS1 ATG16L2 ATIC ATOH1 ATOX1 ATP1B3 ATP2A3 ATP5F1A ATP5F1B ATP5F1C ATP5F1D ATP5F1E ATP5IF1 ATP5MC1 ATP5MC2 ATP5MC3 ATP5MF ATP5MG ATP5MJ ATP5MK ATP5PB ATP5PD ATP5PF ATP6V0B ATP6V0C ATP6V0D1 ATP6V0E1 ATP6V1B2 ATP6V1C2 ATP6V1G1 ATRAID AURKAIP1 AURKB AVIL AZGP1 B2M B3GNT6 B3GNT7 B4GALNT4 BAIAP3 BANF1 BAX BBLN BCAM BCAP31 BCAS1 BCCIP BEST2 BEST4 BEX1 BEX2 BEX3 BEX4 BIK BIRC3 BLOC1S1 BLOC1S6 BMX BNIP3 BNIP3L BOLA3 BRK1 BSG BTF3 BTG2 BTNL3 BTNL8 BZW1 C11orf86 C12orf57 C12orf75 C18orf32 C19orf33 C19orf53 C1QBP C1QTNF12 C1orf210 C21orf58 C2CD4B C3orf85 C6orf141 CA1 CA2 CA4 CA7 CACNA1A CACNA2D1 CACNB2 CADPS CALM1 CALM3 CALML4 CAMK2B CAMTA1 CANX CAP1 CAPN12 CAPN2 CAPN9 CAPZA2 CAPZB CARD16 CASP7 CAT CBX6 CC2D1A CCDC14 CCDC18 CCDC68 CCDC88B CCL20 CCL28 CCNB1 CCNG1 CCNI CCSER1 CCT2 CCT3 CCT4 CCT5 CCT6A CCT7 CCT8 CD164 CD177 CD24 CD300LF CD320 CD44 CD59 CD63 CD74 CD9 CD99 CDA CDC20 CDC42 CDCA7 CDHR1 CDHR2 CDHR3 CDHR5 CDK18 CDK4 CDKN1A CDX2 CEACAM1 CEACAM5 CEACAM6 CEACAM7 CELF3 CENPF CENPM CENPW CENPX CEP126 CEP15 CES1 CES2 CFDP1 CFL1 CGN CHAT CHCHD10 CHCHD2 CHD6 CHGA CHGB CHMP1A CHMP1B CHMP2A CHMP2B CHMP4B CHMP5 CHN2 CHP1 CHP2 CHTF18 CIAO2A CIB1 CISD1 CISD3 CKB CKS1B CKS2 CLCA1 CLCA4 CLDN23 CLDN7 CLIC1 CLIC5 CLNS1A CLTB CMBL CNBP CNIH1 CNIH4 CNOT7 COA3 COL16A1 COL17A1 COL27A1 COL2A1 COMMD6 COPS9 CORO1B COX16 COX17 COX4I1 COX5A COX5B COX6A1 COX6B1 COX6C COX7A2 COX7A2L COX7B COX7C COX8A COXFA4 COXFA4L3 CPE CPLX2 CRACR2B CRB3 CREB3L1 CREM CRIP1 CRYBA2 CRYL1 CSDE1 CSRNP1 CST3 CSTB CTSA CTSD CTSS CTSZ CUTA CXCL3 CYB5A CYBA CYC1 CYCS CYP2W1 CYP3A5 CYSTM1 DAD1 DAZAP2 DBI DBNDD2 DCLK2 DCTPP1 DDAH2 DDC DDIT3 DDOST DDT DDX17 DDX39A DECR1 DEFA5 DEFA6 DEFB1 DEPP1 DHRS11 DHRS9 DLD DLL1 DMAC1 DMBT1 DMKN DMXL2 DNAJA1 DNAJB2 DNAJB9 DNAJC12 DNALI1 DNPH1 DOK4 DPP7 DSC2 DSG2 DST DSTN DTYMK DUSP2 DUSP4 DUT DYNLL1 DYNLRB1 DYNLT1 ECH1 ECHS1 EDF1 EEF1B2 EEF1D EEF1G EEF2 EFHD2 EFNA1 EGR3 EGR4 EI24 EID1 EIF1AX EIF1B EIF2A EIF2S3 EIF3D EIF3E EIF3F EIF3H EIF3I EIF3K EIF3L EIF3M EIF4A2 EIF4B EIF4EBP2 EIF4H EIF5A EIF6 ELAPOR1 ELL2 ELOB EMC10 EMC4 EMD EMP1 ENO1 ENPP2 ENTPD8 EPCAM EPHB3 EPN1 ERBIN ERH ERI3 ERLN ERN2 ERP29 ERRFI1 ESD ETFA ETHE1 ETNK1 ETV1 FABP1 FABP2 FABP5 FAM162A FAM3D FAU FBL FBLIM1 FCGBP FCGRT FES FEV FGFR4 FGFRL1 FHL2 FKBP11 FKBP1A FKBP2 FOXA1 FRMD1 FRY FRYL FSIP2 FTL FUOM FURIN FXYD3 FYB1 GABARAP GABARAPL1 GABARAPL2 GADD45G GADD45GIP1 GANC GBP3 GCG GCH1 GCLC GCNT3 GDA GDF15 GDI1 GDI2 GDPD3 GDPD5 GEM GFER GGCT GGH GGT6 GHITM GIPC1 GIPR GLA GLRX GMDS GMNN GNA11 GNAI2 GNAQ GNAS GNG12 GNG13 GNG2 GNG5 GPA33 GPI GPR15LG GPR160 GPRC5A GPX2 GPX4 GRK5 GRN GSKIP GSN GSTM2 GSTP1 GTF2I GTSE1 GUCA2A GUCA2B GUCY2C GUK1 H1-2 H2AC11 H2AC16 H2AJ H2AX H2AZ1 H2AZ2 H3-3A H3C7 H3C8 H4C3 HACD3 HADH HAP1 HCK HEPACAM2 HES1 HES4 HES6 HGD HHLA2 HID1 HIGD1A HIGD2A HINT1 HIP1R HLA-DRB1 HLA-E HLA-F HMG20B HMGA1 HMGB1 HMGB2 HMGCR HMGCS2 HMGN1 HMGN2 HMGN3 HMOX1 HNRNPA0 HNRNPA1 HNRNPA3 HNRNPC HNRNPF HNRNPK HOXB13 HOXB9 HP1BP3 HPCAL1 HPGD HPGDS HPN HPS1 HRCT1 HSBP1 HSD11B2 HSD17B11 HSD17B2 HSP90AB1 HSP90B1 HSPA8 HSPA9 HSPB1 HSPD1 HSPE1 HSPH1 HTATIP2 HTR3E HYI ID1 IDH1 IDH2 IDS IFI27 IFI6 IFITM1 IFITM3 IFNGR2 IGFBP2 IGFBP3 IL17RB IL18 IL2RG IL32 ILF2 IMPDH2 INAVA INPP5D INSIG1 INSL5 INSM1 IRAG2 IRF2BP2 IRS2 ISG15 ISG20 ISYNA1 ITGA6 ITLN1 ITLN2 ITM2B ITM2C ITPR2 ITPRID1 ITPRID2 JCHAIN JMJD1C JPT1 JUND KCNH6 KCNJ6 KCNMA1 KCNQ4 KCTD12 KDELR1 KDELR2 KDM5B KDM6B KIF12 KIF19 KIF22 KIF5C KIFC1 KIT KLF10 KLK1 KMT2C KPNA2 KRT20 KRTCAP3 LAMA3 LAMC2 LAMTOR1 LAMTOR3 LAMTOR4 LAMTOR5 LAPTM4A LCN2 LDHA LDHB LEFTY1 LENG8 LGALS2 LGALS3 LGALS3BP LGALS9C LGR5 LIMD1 LIMS1 LITAF LMO7 LRP10 LRRC1 LRRC19 LRRC26 LRRC59 LSM2 LSM4 LSM5 LSM7 LUC7L3 LY6E LYPD8 LYZ MAFF MAGED2 MAGOH MAL2 MALL MAP1B MAP1LC3A MAP1LC3B MAP2K3 MAPK3 MAPK8IP1 MAPKAPK2 MATK MAX MCOLN3 MCRIP1 MDH1 MDH2 MDK MEIS1 MELTF MEP1A MFGE8 MGLL MGST1 MGST2 MGST3 MICOS10 MICOS13 MIDN MIEN1 MIER3 MIF MIS18BP1 MISP MKI67 MLEC MLF2 MLPH MLXIPL MMADHC MMP24OS MORF4L2 MPC2 MPST MRFAP1 MRPL11 MRPL13 MRPL15 MRPL16 MRPL20 MRPL3 MRPL37 MRPL41 MRPL51 MRPS24 MRPS33 MRPS35 MS4A12 MS4A8 MT1E MT1F MT1G MT1H MT1M MT1X MT2A MTCH2 MTSS1 MUC12 MUC13 MUC2 MUC20 MUC3A MUC5B MVP MXD3 MYADM MYDGF MYH14 MYL12A MYL12B MYL6B MYO15B MYO1B MYOM1 MZT2B NAA38 NAAA NAALADL1 NACA NAP1L1 NAV1 NAXE NBDY NBL1 NBPF14 NBPF26 NDFIP1 NDFIP2 NDUFA1 NDUFA10 NDUFA12 NDUFA5 NDUFA8 NDUFAB1 NDUFB10 NDUFB11 NDUFB3 NDUFB4 NDUFB5 NDUFB6 NDUFB7 NDUFB9 NDUFS5 NDUFS6 NDUFS7 NDUFS8 NDUFV2 NEDD4L NEDD8 NEDD9 NEFM NEU1 NEURL1 NEUROD1 NFASC NGRN NHERF1 NHERF4 NHP2 NICOL1 NIFK NISCH NKX2-2 NME1 NME2 NOP10 NOP53 NOTCH2 NOVA1 NOX1 NPC2 NPDC1 NPM1 NPW NQO1 NR4A1 NR4A2 NR4A3 NUCB2 NUCKS1 NUCLEOLIN NUDT1 NUPR1 NXPE4 OAS1 OAZ1 OCIAD2 OGDHL OLA1 OLFM4 OPTN ORMDL2 OST4 OSTC OTOP2 OXA1L P2RX4 PA2G4 PABPC1 PADI2 PAG1 PAICS PAM PAPPA2 PARD6A PARK7 PARM1 PARP1 PAX4 PAX6 PBXIP1 PCBD1 PCBP1 PCBP4 PCLAF PCLO PCSK1 PCSK1N PDCD4 PDCD6IP PDE9A PDIA3 PDIA6 PDLIM1 PDLIM2 PEBP1 PEMT PEPD PER1 PEX26 PFDN5 PFN1 PFN2 PGAM1 PGD PGK1 PGRMC1 PHB1 PHB2 PHLDA1 PI3 PIK3CG PIK3R5 PIP5K1B PKIB PKM PLA2G2A PLAAT4 PLAC8 PLAUR PLBD1 PLCB2 PLCD3 PLCG2 PLD3 PLEKHB1 PLEKHG7 PLIN3 PLK1 PLP2 PLPP1 PLPP5 PLS1 PNKD PNPLA8 POLD4 POLR2J POLR2L POMP POU2AF2 POU2F3 PPA1 PPA2 PPARG PPIA PPIB PPL PPP1CA PPP1CB PPP1CC PPP1R14D PPP1R1B PPP2R1A PRAC1 PRAP1 PRC1 PRDX2 PRDX3 PRDX4 PRDX5 PRDX6 PRELID1 PRKAR1A PROX1 PRPH PRR13 PRR15 PRR15L PRSS2 PRSS22 PRSS23 PRSS3 PRSS8 PRUNE2 PSMA4 PSMA5 PSMA6 PSMA7 PSMB1 PSMB2 PSMB3 PSMB5 PSMB6 PSME1 PSTPIP2 PTGES3 PTGS1 PTK6 PTMS PTP4A3 PTPN18 PTPN6 PTPRH PTPRJ PTPRN PTPRN2 PTPRO PTPRR PTTG1 PTTG1IP PYCARD PYURF PYY QDPR QPCT QTRT1 RAB11A RAB1B RAB25 RAB26 RAB3B RAB5C RAB5IF RAB7A RAC1 RACK1 RALY RAMP1 RAN RANBP1 RANBP2 RAP1B RAP1GAP RAP1GAP2 RARRES2 RASA4 RASD1 RASSF6 RBM3 RBX1 RCAN1 RCAN3 REG1A REG1B REG3A REG4 REP15 RER1 RETNLB RETSAT RFK RFX3 RFX6 RGMB RGS13 RGS2 RGS9 RHOA RHOC RHOF RHOG RICTOR RIMBP2 RIMS2 RIOK3 RNASE1 RNASEH2C RNASEK RNF181 RNF7 ROCK1 ROMO1 RPL10A RPL11 RPL13A RPL14 RPL15 RPL17 RPL18 RPL18A RPL19 RPL21 RPL22 RPL23 RPL23A RPL24 RPL26 RPL27 RPL27A RPL3 RPL30 RPL31 RPL32 RPL34 RPL35 RPL35A RPL36A RPL36AL RPL37A RPL38 RPL39 RPL4 RPL5 RPL6 RPL7 RPL7A RPL9 RPLP0 RPN1 RPN2 RPS11 RPS13 RPS14 RPS15A RPS16 RPS17 RPS2 RPS20 RPS21 RPS23 RPS24 RPS25 RPS26 RPS27A RPS27L RPS28 RPS29 RPS3 RPS3A RPS4X RPS4Y1 RPS5 RPS6 RPS7 RPS9 RPSA RRM2 RSL1D1 RSL24D1 RTN1 RTRAF RUNDC3A RUNX1 RXFP4 S100A10 S100A11 S100A14 S100A16 SARAF SAT2 SBDS SCAMP5 SCAND1 SCG2 SCG3 SCG5 SCGN SCIN SCNN1A SCNN1B SCP2 SCT SDCBP SDCBP2 SDF2L1 SDHC SDHD SEC11A SEC11C SEC61B SEC62 SECTM1 SELENBP1 SELENOH SELENOK SELENOM SELENOP SELENOW SEPHS2 SERBP1 SERINC2 SERINC3 SERP1 SERPINA1 SET SEZ6L2 SF3B6 SFN SFT2D1 SFXN1 SGK2 SH2D6 SH2D7 SH3BGRL SH3BGRL3 SH3YL1 SHC2 SINHCAF SIRT6 SIVA1 SLC17A4 SLC18A1 SLC25A3 SLC25A5 SLC25A6 SLC26A2 SLC26A3 SLC29A4 SLC38A11 SLC40A1 SLC44A4 SLC51A SLC51B SLC67A1 SLC6A8 SLC7A2 SLC9A3 SLCO2A1 SLPI SMAGP SMC4 SMDT1 SMIM22 SMIM24 SMIM31 SMOC2 SMPD1 SMPDL3A SMTN SNAP25 SNRPB SNRPC SNRPD1 SNRPD2 SNRPD3 SNRPE SNRPF SNRPG SNRPN SNU13 SNX9 SOD1 SOX4 SPATS2L SPCS1 SPCS2 SPDEF SPIB SPINK1 SPINK4 SPINT1 SPINT2 SPTLC2 SPTSSA SQOR SRI SRP14 SRP9 SSB SSBP1 SSR2 SSR3 SSR4 ST13 ST18 ST6GALNAC1 STARD10 STARD3 STMN1 STOM STOML2 STRAP STX1A SUB1 SUCLG1 SUCLG2 SULT1A1 SULT1A2 SULT1B1 SUMO1 SUMO2 SYNGR2 SYP SYPL1 SYT13 SYT4 SYT5 SYT7 SYTL2 TACC3 TACSTD2 TAGLN2 TALDO1 TAMALIN TAS1R3 TAX1BP3 TBC1D2B TBCA TBCB TCEAL4 TCF7L2 TDP2 TEAD1 TENT5A TESC TFDP2 TFF1 TFF3 TFPI TIMM13 TIMM17B TIMP1 TJP3 TK1 TKT TLE4 TM4SF1 TM4SF5 TM9SF2 TMA7 TMBIM1 TMBIM6 TMCO1 TMED10 TMED2 TMEM106C TMEM120A TMEM123 TMEM14B TMEM14C TMEM171 TMEM176A TMEM176B TMEM205 TMEM219 TMEM220 TMEM230 TMEM256 TMEM258 TMEM37 TMEM45B TMEM54 TMEM59 TMEM63A TMEM70 TMEM98 TMIGD1 TMPO TMPRSS2 TMSB4X TNFRSF1A TNFSF10 TNIP1 TOMM20 TOMM22 TOMM5 TOMM7 TOP2A TP53INP1 TPH1 TPM1 TPM2 TPPP3 TPRN TPSG1 TPX2 TRABD2A TRANK1 TREH TRIM15 TRIM31 TRIM50 TROAP TRPM5 TRPM6 TSC22D1 TSPAN1 TSPAN3 TSPAN5 TSPAN6 TSPAN8 TSPO TSPYL2 TST TSTD1 TTR TUBA1A TUBA1B TUBA1C TUBA4A TUBB TUFM TUSC3 TXN TXN2 TXNDC17 TXNIP TXNL1 TYMP TYMS UBA52 UBALD1 UBB UBE2A UBE2C UBE2I UBE2N UBE2S UBL5 UBXN4 UCN3 UCP2 UFC1 UGP2 UGT2A3 UPP1 UQCR10 UQCR11 UQCRB UQCRC2 UQCRFS1 UQCRH UQCRQ USP11 VAMP8 VAPA VAV1 VDAC1 VDAC2 VDAC3 VGF VILL VIM VIPR1 VMP1 VPS13A VSIG2 VWA5B2 WDR1 WDR90 WFDC2 WNK4 XBP1 XRCC6 YBX1 YPEL5 YWHAB YWHAE YWHAZ ZFHX3 ZG16 ZNF331 ZNF428 ZNF706

Column: ADVS-11-2309471-s005.xlsx-Sheet1-Unnamed_6
Genes (244): ABL2 ACSL1 ADA2 ADISSP AKNA ANP32A ANXA5 APEX1 AQP9 AREG ARF6 ARRDC1 ATP13A3 ATP1B3 ATP5F1A ATP5F1D ATP5IF1 ATP5ME BCL2A1 BRI3 BTG3 BZW1 C1QBP C1orf162 CALM2 CCL3 CCL3L1 CCL4 CCL4L2 CD1C CD1D CD4 CD44 CD47 CD52 CD55 CD83 CDKN1A CEBPD CHCHD10 CIAO2A CIITA CLEC10A CLEC4E CLNS1A CNPY3 COXFA4L3 CPPED1 CREM CSK CTSL CXCL1 CXCL16 CXCL2 CXCL3 CXCL8 DNAJB1 DNAJB6 DNASE1L3 DOCK8 DRAM1 DUSP1 DUSP2 EHD1 EID1 EIF3G EIF3L EIF3M ELL2 EMP1 EREG ERP29 ETS2 EVI2B EVL FBL FCGR2A FGD2 FGL2 FKBP8 FNDC3B FPR1 FYB1 G0S2 GADD45B GBP5 GIMAP7 GIT2 GK GLUL GPR84 GSTO1 HBEGF HIF1A HLA-DMB HMGN3 HNRNPA0 HNRNPAB HSPA1A HSPA1B ICAM1 IDH2 IER3 IL16 IL1A IL1B IL1RN IL6 IL7R INHBA INSIG1 IRF7 ISG15 ISG20 ITGA4 JAML KDM6B KHDRBS1 KLF6 LAMTOR1 LDHB LGALS2 LGALS9 LILRA5 LIMD2 LSM4 LSP1 MACROH2A1 MAP3K8 MCL1 MLEC MMP19 MNDA MPC2 MPEG1 MRPS34 MT1E MT1G MT1X MT2A MXD1 MYADM MYO1F MZT2B NAA38 NAMPT NCF1 NDUFA3 NDUFB10 NDUFS8 NENF NFE2L2 NFKB1 NFKBIA NFKBIZ NICOL1 NINJ1 NOP53 NR4A1 NR4A2 OXA1L P2RY13 PAK1 PAXX PDE4DIP PEBP1 PFKFB3 PHLDA2 PIM3 PLAUR PLSCR1 PNP POLD4 POLR1D POLR1F PPIF PPP1R15A PTGS2 PTMS PYCARD RAB11FIP1 RARA RASGEF1B RBIS RCSD1 RGCC RHOF RHOH RNASET2 RNF19B RPS10 S100A12 S100A8 S100A9 SAMSN1 SCIMP SELENOK SERBP1 SERPINA1 SERPINB9 SERTAD1 SET SIAH2 SLAMF1 SLC2A3 SLC39A8 SLC7A5 SMAP2 SMIM3 SNF8 SNX3 SOCS3 SOD2 SPHK1 SPINT2 STX10 STX11 THBS1 TIMP1 TKT TMEM123 TMEM14C TNF TNFAIP3 TNFAIP6 TNFAIP8 TNIP3 TPM4 TRAF1 TREM1 TUBB4B TXNIP UCP2 UPP1 UVRAG VAMP8 VSIR WAS WIPF1 WTAP YWHAH ZFP36L2 ZNF267 ZNF385A

Column: ADVS-11-2309471-s010.xlsx-Sheet1-Unnamed_6
Genes (1404): A2M A4GALT AAR2 ABCA1 ABCC5 ABCG1 ABHD12 ABI3 ABL2 ABRACL ACAA1 ACER3 ACHE ACOD1 ACOT9 ACP2 ACP5 ACSL1 ACTA2 ACTN1 ACTN4 ADA2 ADAM19 ADAM28 ADAM8 ADAMDEC1 ADAMTS1 ADAMTS4 ADAMTS9 ADAP2 ADGRF5 ADIRF ADISSP AEBP1 AGPAT1 AHR AIG1 AKAP12 AKAP13 AKAP9 AKNA AKR1A1 AKR1B1 AKR7A2 ALDH2 AMD1 AMPD2 ANGPT2 ANGPTL4 ANKH ANP32A ANP32B ANPEP ANTXR1 ANXA1 ANXA6 ANXA7 AOAH AOC3 AOPEP AP1B1 AP1S2 AP2A2 APEX1 APH1A APLP2 APOBEC3A APOC1 APOE APOL3 APOLD1 APRT AQP9 ARAP2 AREG ARF6 ARHGAP18 ARHGAP4 ARHGDIB ARHGEF12 ARHGEF17 ARID4B ARID5B ARL4C ARL6IP4 ARL6IP5 ARPP19 ASAH1 ASAP1 ASB2 ATF3 ATF5 ATG3 ATM ATP13A2 ATP13A3 ATP1B1 ATP5F1A ATP5F1B ATP5F1C ATP5F1D ATP5IF1 ATP5MC3 ATP5PB AUP1 AXL B4GALT3 BAIAP2 BANF1 BASP1 BATF BATF3 BAZ1A BCAR1 BCAT1 BCL2L1 BCL2L11 BCL2L14 BEX3 BEX4 BGN BHLHE40 BID BIRC3 BLTP1 BLVRB BMERB1 BMP2K BMPR2 BRK1 BST2 BTG2 BTLA BUD23 C11orf96 C12orf57 C18orf32 C1QA C1QB C1QBP C1QC C1QTNF1 C1R C1S C1orf122 C1orf162 C1orf21 C1orf54 C2 C5AR1 C5orf15 CACNB2 CACYBP CADM1 CALCRL CALD1 CALM2 CAMK2D CANX CAP1 CASP7 CAT CAV1 CAV2 CAVIN1 CAVIN3 CBLB CCDC107 CCDC50 CCDC80 CCL18 CCL19 CCL2 CCL20 CCL22 CCL24 CCL3 CCL3L1 CCL4 CCL4L2 CCL8 CCN1 CCN2 CCND1 CCNG2 CCNL1 CCR7 CCT2 CCT4 CCT6A CCT8 CD14 CD163 CD163L1 CD164 CD1C CD1D CD1E CD200 CD209 CD226 CD248 CD274 CD276 CD300A CD300E CD302 CD33 CD36 CD37 CD4 CD40 CD44 CD52 CD55 CD58 CD59 CD68 CD70 CD80 CD81 CD84 CD86 CD9 CDC37L1 CDC42EP3 CDH13 CDH6 CDK2 CDK2AP2 CDKN1B CEBPD CEBPZ CELF1 CELF2 CEP350 CERS6 CFB CFD CFH CFLAR CFP CHCHD10 CHD1 CHID1 CHMP1B CHN1 CIAO2A CIB1 CIITA CIRBP CISD2 CKLF CKS2 CLCA1 CLCF1 CLEC10A CLEC11A CLEC2B CLEC4E CLEC9A CLIC2 CLIP2 CLN8 CLNK CLNS1A CLPTM1 CLTC CMKLR1 CMTM6 CNN2 CNN3 CNOT8 CNPPD1 CNPY3 COBLL1 COL12A1 COL14A1 COL15A1 COL18A1 COL1A1 COL1A2 COL3A1 COL4A1 COL4A2 COL5A1 COL5A2 COL5A3 COL6A1 COL6A2 COL6A3 COLGALT1 CORO1A CORO1B COX4I2 COX5A COX7A1 COXFA4L2 COXFA4L3 CPE CPNE3 CPPED1 CPVL CREG1 CRIP1 CRIP2 CRISPLD2 CRLF2 CRYBG1 CSF1R CSF2RA CSF2RB CSF3R CSK CSRNP1 CSRP1 CST7 CSTA CTNNAL1 CTNND1 CTSC CTSD CTSH CTSK CTSL CTSZ CTTN CXCL1 CXCL12 CXCL14 CXCL2 CXCL3 CXCL8 CXCL9 CXCR4 CYB561A3 CYB5A CYB5R3 CYBB CYBRD1 CYCS CYFIP1 CYP2S1 CYP7B1 CYRIA CYTH2 CYTIP DAB2 DAPK1 DAPP1 DBN1 DBNDD2 DBNL DCAF7 DCN DCTPP1 DCXR DDAH2 DDR2 DDX17 DDX60L DENND10 DENND1B DEPP1 DGAT2 DGKH DHX29 DIMT1 DKK3 DLC1 DLGAP4 DMD DNAAF1 DNAJC4 DNASE1L3 DNMT1 DNPH1 DOCK4 DOCK8 DOK2 DPP7 DRAM1 DRAM2 DRAP1 DSC2 DST DSTN DUSP4 DUSP5 DUSP6 DUT DYNC1H1 EBF1 EBI3 EDF1 EDIL3 EDNRA EDNRB EEF1G EFEMP2 EFHD1 EGFL6 EGR2 EID1 EIF2AK2 EIF3A EIF3D EIF3E EIF3F EIF3G EIF3H EIF3L EIF3M EIF4A2 EIF4B EIF5A EIF6 ELL2 ELMO1 ELOVL1 ELOVL5 EMB EMP1 EMP2 ENAH ENG ENPEP ENPP2 ENPP4 ENSA ENTPD1 EOLA2 EPAS1 EPB41L1 EPB41L2 EPHX1 EPS8 EPSTI1 EREG ERH ERICH1 ERP29 ERRFI1 ESAM ETS1 ETS2 ETV3 ETV5 EVI2B EVL EZR F11R F13A1 FABP4 FAM110A FAM120A FAM13A FAM162A FAT1 FBL FBLIM1 FBLN1 FCER1A FCGR1A FCGR2A FCGR3A FCGRT FCHO2 FCHSD2 FCN1 FERMT2 FEZ2 FGF7 FGFR1 FGL2 FGR FHL1 FHL2 FILIP1L FKBP1B FLOT2 FLT3 FN1 FNBP1 FNDC3B FNIP2 FOLR2 FOSB FOSL2 FOXO3 FOXP1 FPR1 FPR2 FPR3 FRMD3 FRMD4A FRMD4B FRZB FSCN1 FSTL1 FUCA1 FUCA2 FUS FXYD6 FYB1 FYTTD1 G0S2 G3BP2 GAA GABARAPL1 GABARAPL2 GADD45A GASK1B GATM GBP4 GBP5 GCSAM GDI2 GFRA2 GGA1 GGT5 GIMAP4 GIMAP8 GJA4 GK GLIPR1 GLIPR2 GLIS3 GM2A GNA13 GNAI1 GNAI2 GNAS GNG11 GNG2 GNL3 GNPDA1 GOLIM4 GPAT2 GPAT3 GPBP1 GPCPD1 GPNMB GPR137B GPR157 GPR183 GPR34 GPR4 GPR65 GPR84 GPRC5A GRAMD1A GRINA GRN GRSF1 GSN GSTM2 GSTM4 GSTO1 GSTP1 GTF3A GUCY1A2 GUCY1B1 GYPC H1-0 H2AZ1 H2BC12 HAPLN3 HBEGF HDAC9 HELZ HERC1 HES1 HEXA HEXB HIF1A HIGD2A HINT1 HIPK2 HIVEP1 HLA-DMA HLA-DMB HLA-DOB HLA-DQA1 HLA-DQA2 HLA-DQB1 HLA-DQB2 HMGA1 HMGB1 HMGCS1 HMGN1 HMGN2 HMSD HNMT HNRNPA0 HNRNPA1 HNRNPU HOPX HSDL2 HSP90B1 HSPA1B HSPB1 HSPB8 HSPD1 HSPE1 ICAM3 ID1 ID2 ID3 IDH1 IDH2 IDH3A IDH3G IDO1 IER3 IFI27 IFI30 IFI44 IFI44L IFI6 IFITM1 IFT25 IGF1 IGFBP2 IGFBP4 IGFBP5 IGFBP7 IGLON5 IKZF1 IL10RA IL13RA1 IL15 IL16 IL18 IL1A IL1B IL1RN IL2RA IL2RG IL32 IL3RA IL4I1 IL6 IL6ST IL7R IMPDH2 INHBA INPP5F INTS10 IP6K2 IRAG1 IRAK2 IRF1 IRF2BP2 IRF4 IRF8 ISCU ISG20 ISYNA1 ITFG1 ITGA1 ITGA4 ITGA7 ITGA9 ITGB1 ITGB5 ITM2C ITPR2 ITSN1 IVNS1ABP JAG1 JAML JCHAIN JMJD1C JPT1 JUN JUND JUP KCNE4 KCNK6 KCNN4 KCTD11 KCTD12 KDM2B KDM5A KDM6B KIAA0040 KIF13B KIF16B KIF2A KIFAP3 KLF4 KLF9 KPNA6 KPNB1 KYNU LACC1 LAD1 LAG3 LAIR1 LAMA4 LAMB2 LAMP1 LAMP3 LAMTOR2 LAP3 LARP7 LARS1 LBH LDHA LDHB LDLRAD4 LGALS2 LGALS3 LGALS3BP LGALS4 LGALS9 LGI4 LGMN LHFPL6 LIF LILRA5 LILRB1 LILRB2 LILRB4 LILRB5 LIMA1 LIMD2 LIPA LMCD1 LMNA LMNB1 LMOD1 LOXL2 LPAR6 LRRC32 LRRCC1 LSM4 LSM6 LSM7 LSP1 LST1 LTA4H LTB LTBP4 LTC4S LUM LY6E LY75 LYPD1 LYST MACF1 MACROH2A1 MAF MAFB MALT1 MAN1A1 MAN2A1 MAN2B1 MAP1B MAP3K13 MAP3K14 MAP3K7CL MAP4 MAP4K1 MARCKSL1 MAT2A MAVS MBNL1 MBP MCAM MCEMP1 MCM5 MCOLN2 MCUR1 MDH1 MDH2 ME1 MEDAG MERTK METTL26 MFGE8 MFSD1 MGAT1 MGAT4A MGAT5 MGLL MGP MGST1 MICOS13 MITF MKNK1 MLEC MMADHC MMD MMP11 MMP12 MMP14 MMP19 MMP9 MNDA MOB3A MPEG1 MPG MRC1 MREG MRPL22 MRPS24 MRTFA MRTO4 MS4A4A MS4A6A MS4A7 MSR1 MSRB3 MT1A MT1E MT1G MT1X MT2A MTDH MTHFD2 MTSS1 MTUS1 MX1 MXRA8 MYADM MYC MYD88 MYH11 MYL9 MYLK MYO1B MYO1G MYO5A MYO6 MYO9B MZT2A N4BP2L1 N4BP2L2 NAA25 NAAA NAALADL1 NABP1 NAIP NAP1L1 NAT10 NBPF1 NCF1 NCF4 NCKAP1L NCOA4 NCOA7 NDE1 NDUFB10 NDUFS4 NDUFS7 NDUFS8 NECTIN2 NET1 NEU1 NFKBID NGF NGLY1 NGRN NHP2 NIBAN1 NID1 NIFK NIP7 NISCH NLRP3 NMD3 NME2 NME4 NMI NMRK1 NNMT NOTCH3 NPM1 NR1H3 NR2F2 NR4A1 NR4A2 NR4A3 NRP1 NRP2 NUAK2 NUB1 NUBP2 NUCKS1 NUCLEOLIN NUTF2 OAS1 OAS2 OAS3 OASL OLFML2B OPN3 OSBPL1A OSM OSMR OSTF1 OTUB1 OTULINL OXA1L P2RX4 P2RY10 P2RY13 P2RY14 P2RY6 P4HA1 PAK1 PALLD PALM2AKAP2 PAM PARK7 PARM1 PARP1 PARP10 PARP14 PARVA PCBP2 PCOLCE PDCD1LG2 PDCL3 PDE4DIP PDE5A PDGFA PDGFRB PDIA3 PDIA4 PDK4 PDLIM1 PEA15 PEAK1 PEBP1 PER1 PGAM1 PGLS PHACTR1 PHACTR2 PHB2 PHF3 PHGR1 PHLDA1 PHLDA2 PI15 PIK3AP1 PIK3CB PIK3R1 PIM1 PIM2 PKIB PKIG PLA2G7 PLAC8 PLAC9 PLAT PLAU PLAUR PLBD1 PLBD2 PLCD1 PLD3 PLD4 PLEKHA5 PLOD1 PLOD2 PLPP1 PLPP3 PLS3 PLTP PLXDC1 PLXDC2 PLXND1 PMAIP1 PMEPA1 PMPCB PNISR PNMA1 PNP POGLUT1 POLD4 POLR2E POSTN PPA1 PPIC PPM1K PPP1CC PPP1R14A PPT1 PRCP PRDM1 PREX1 PRKACB PRMT1 PRMT9 PRNP PROCR PRR14 PRRC2B PRRG4 PRRX1 PRSS23 PRXL2A PSMB9 PSTPIP1 PTGER4 PTGES PTGES3 PTGIR PTGS2 PTK2 PTMS PTN PTP4A2 PTP4A3 PTPN1 PTPRC PTPRE PTRH1 PTRH2 PTRHD1 PTS PTX3 PVR PXDN PYCARD QKI QPCT RAB11A RAB11FIP1 RAB13 RAB29 RAB30 RAB5A RAB5B RAB7B RAB8B RAB9A RAI14 RALA RALY RAMP1 RAN RANBP2 RAPGEF2 RARRES2 RASD1 RASSF1 RASSF4 RASSF5 RB1 RBBP4 RBBP7 RBM3 RBM47 RBMX RBP5 RBPMS RBX1 RCAN1 RCN1 RCN2 RCN3 REL RELB RENBP REXO2 RFTN1 RGCC RGL1 RGS1 RGS16 RGS19 RGS2 RGS5 RHOC RHOF RHOH RMDN3 RNASE1 RNASE6 RNASEH2C RNASET2 RNF130 RNF19B RNF213 RNF5 RNH1 RPL23 RPL27A RPL4 RPN2 RPS17 RPS27L RPS4Y1 RPSA RRP12 RRP9 RSL1D1 RTL8A RTN3 RTRAF RUBCNL S100A12 S100A4 S100A8 S100A9 S100B SAMD9L SAMHD1 SAP18 SARAF SASH1 SCAMP2 SCARB1 SCARB2 SCIMP SCNM1 SDC2 SDC3 SDC4 SEC13 SEC14L1 SEC23A SECISBP2L SELENOM SELENOP SELL SELPLG SEMA4A SEMA4C SEMA6B SEMA6D SEMA7A SEPTIN11 SEPTIN4 SEPTIN6 SEPTIN9 SERBP1 SERPINA1 SERPINB6 SERPINF1 SERPINF2 SERPING1 SERPINH1 SERTAD3 SET SF1 SFMBT2 SFT2D2 SGCB SGCE SGIP1 SGMS1 SGPL1 SH2B3 SH3PXD2A SHTN1 SIAH2 SIGLEC1 SIGLEC12 SINHCAF SIRAL2 SLAMF1 SLAMF7 SLAMF8 SLC11A1 SLC12A2 SLC12A7 SLC16A10 SLC1A5 SLC25A19 SLC25A37 SLC25A5 SLC2A3 SLC2A8 SLC37A2 SLC39A14 SLC39A8 SLC40A1 SLC43A3 SLC7A11 SLC7A2 SLC7A8 SLC9A9 SLCO2B1 SLIT3 SMAP2 SMCHD1 SMIM3 SMNDC1 SMPDL3A SNAI2 SNAP23 SND1 SNN SNRPF SNU13 SNX2 SNX20 SNX3 SNX5 SNX6 SNX9 SOBP SOCS1 SOCS2 SOCS5 SOD3 SP110 SPARC SPARCL1 SPATA20 SPATS2L SPHK1 SPIB SPINT2 SPPL2A SPRED1 SPRED2 SPRY1 SPTBN1 SRA1 SRP19 SRRM2 SRSF2 SRSF3 SRSF7 SSB ST13 ST8SIA4 STAB1 STARD7 STAT5A STC1 STEAP4 STK17B STK4 STMN1 STXBP2 SUMF2 SUMO2 SUMO3 SUPT4H1 SUSD3 SWAP70 SYNGR2 SYNPO2 SYTL2 SYTL3 TACC1 TAGAP TAGLN TAGLN2 TAMALIN TAP1 TAPBP TBC1D4 TBC1D8 TBCB TBX2 TCEAL9 TCF4 TCIM TCIRG1 TCN2 TCP1 TDO2 TECR TES TEX264 TFPI TFPI2 TGFB1I1 TGFBI THBS1 THEMIS2 THY1 TIMP2 TIMP3 TINAGL1 TIPARP TKT TLE1 TLR10 TLR7 TM4SF1 TMEM123 TMEM14A TMEM14C TMEM176A TMEM176B TMEM243 TMEM35B TMEM37 TMEM50B TMX1 TNC TNF TNFAIP6 TNFAIP8 TNFRSF12A TNFRSF14 TNFRSF4 TNFRSF9 TNFSF13B TNIP1 TNIP3 TOMM34 TOR3A TPCN1 TPM1 TPM2 TPMT TPP1 TPRA1 TRABD TRADD TRAF1 TRAF4 TRAFD1 TRAP1 TRAPPC1 TREM1 TRIM22 TRIP10 TRMT112 TRPC4 TRPC6 TSC22D1 TSC22D3 TSPAN13 TSPAN4 TSPO TSPYL1 TTC3 TTYH2 TTYH3 TUBA1A TUBA1B TUBA1C TUBB TUBB6 TUSC3 TVP23A TWF2 TXNIP UBD UBE2A UBE2F UBL7 UCP2 UGCG UPF2 UPP1 USP12 USP36 UTRN UVRAG VAC14 VAMP8 VASN VCAM1 VCAN VCL VCP VDAC1 VDAC2 VDAC3 VMO1 VOPP1 VPS13C VSIG4 VSIR WAS WASF2 WDFY3 WDFY4 WIPI1 WSB1 WTAP WWP1 XCR1 XRCC6 YAP1 YIF1B YPEL2 YPEL5 YWHAQ ZBTB10 ZBTB20 ZFHX3 ZFP36L1 ZFP36L2 ZNF106 ZNF141 ZNF331 ZNF385A ZNG1E ZYX ZZEF1

Column: ADVS-11-2309471-s012.xlsx-Sheet1-Unnamed_6
Genes (389): ACOX1 ACTB ACTG1 ADIRF AFF4 AGR2 AGR3 AIFM3 ALDOA ALKBH7 ALOX5 AMN ANAPC11 ANGPTL4 ANPEP ANXA2 AP2S1 APRT AQP8 ARF1 ARF5 ARPC3 ATP5F1A ATP5F1B ATP5F1C ATP5MC1 ATP5MC2 ATP5MC3 ATP5PB ATP6V0C B2M BAIAP2 BAMBI BANF1 BCAP31 BRK1 BSG BTF3 BTG1 C12orf57 C1QBP CA1 CANX CD320 CD59 CD63 CDC42EP5 CEACAM5 CEACAM7 CEBPB CEBPD CFL1 CHCHD2 CHP2 CLCA4 CLIC1 CNBP COA3 COL9A2 COX4I1 COX5A COX6A1 COX6B1 COX7A2 COX7A2L COX8A COXFA4 CSKMT CSRNP2 CST3 CUTA CYSTM1 DAD1 DALRD3 DDOST DEFA5 DEFA6 DGAT1 DLL4 DMBT1 DSTN DUOX2 DUOXA2 EEF1A1 EEF1B2 EEF1G EEF2 EIF3E EIF3F EIF3H EIF3K EIF3L EIF5A ENO1 EPCAM ERH ERP29 ERRFI1 ETHE1 EZR FABP1 FABP2 FAM162A FAM3D FAU FKBP1A FTH1 FTL FXYD3 GABARAP GADD45B GADD45G GAPDH GDF15 GHITM GNG5 GPR15LG GPT GPX2 GPX4 GSTP1 GUCA2A GUCA2B H1-10 H2AC17 H2AC19 H2AC8 H2AZ1 H2BC3 H3-3A H3C1 H4C3 H4C6 HES1 HIGD2A HINT1 HIP1R HLA-F HMGA1 HMGCS2 HNRNPA1 HNRNPF HPGD HSD11B2 HSP90AB1 HSP90B1 HSPA2 ID2 ID4 IER5 IFI6 IFITM3 IRAG2 IRF7 ISG15 ITGA6 ITM2B ITM2C JCHAIN KDELR1 KDELR2 KLF5 KLK1 KRT19 KRT20 LAMC2 LAMTOR1 LAPTM4A LCN2 LDHA LDHB LGALS3 LGALS4 LYPD8 LYZ MAFB MDH2 MGST1 MGST3 MICALL2 MICOS10 MPC2 MRPS24 MS4A12 MSH5 MST1 MT-ATP8 MT1F MT1G MT1M MUC13 MX1 MYDGF MYL12A MYL12B NACA NBEAL2 NDUFAB1 NDUFB11 NDUFB2 NDUFB9 NME2 NPC2 NPM1 NUAK2 OLFM4 OST4 OSTC PARK7 PCBD1 PCK1 PDIA3 PDIA6 PEBP1 PFN1 PHB1 PHB2 PI3 PIGR PLAC8 PLCG2 PLK2 PLP2 POMP PPDPF PPIA PPIB PRAC1 PRDX2 PRDX3 PRDX5 PRDX6 PSMA7 PSMB1 PSMB3 PSMB6 RACK1 RAN RARRES2 RBM3 REG1A REG3A RHOA RHOC RIGI RNASE1 RND3 RNF213 RPL10 RPL10A RPL11 RPL12 RPL13 RPL13A RPL14 RPL15 RPL17 RPL18 RPL18A RPL19 RPL21 RPL23A RPL24 RPL26 RPL27 RPL29 RPL3 RPL30 RPL32 RPL35A RPL36AL RPL39 RPL4 RPL41 RPL5 RPL6 RPL7 RPL7A RPL8 RPL9 RPLP0 RPLP1 RPN1 RPS12 RPS13 RPS14 RPS15A RPS16 RPS18 RPS19 RPS23 RPS24 RPS25 RPS27A RPS28 RPS3 RPS3A RPS4X RPS5 RPS6 RPS7 RPS8 RPS9 RPSA S100A10 S100A11 S100A14 S100A16 S100P SCP2 SDCBP SEC11A SEC11C SEC61B SERP1 SH2D6 SH3BGRL3 SLC16A3 SLC25A3 SLC25A5 SLC25A6 SLC26A2 SLC26A3 SLC7A5 SLPI SMDT1 SMPDL3A SNRPB SON SOX4 SPATS2L SPCS1 SPINK4 SPINT2 SRI SRP14 SRSF7 SSR2 SSR4 SUCLG1 SULT1A2 SUMO2 TAGLN2 TALDO1 TAMALIN TCIRG1 TDP2 TFF1 TLE4 TM4SF1 TMBIM6 TMC5 TMED2 TMED3 TMEM141 TMEM176B TMEM59 TMEM70 TMIGD1 TNFRSF10D TOMM20 TOMM22 TOMM7 TPT1 TRPM5 TSPAN13 TSPAN3 TSPAN8 TSPO TST TUBB3 TXN TXNIP UBA52 UPF2 UQCR10 UQCRC1 UQCRH UQCRQ UXT VAMP8 VDAC1 VEGFA WASHC1 WFDC2 XAF1 YWHAB ZFP36L2 ZG16

Column: ADVS-11-2309471-s014.xlsx-Sheet1-Unnamed_1
Genes (27): AQP8 BEST4 CA7 CEACAM7 CHGA DEFA5 DEFA6 GUCA2A HMGB2 IRAG2 KRT20 LDHB LGR5 MKI67 MUC2 OLFM4 OTOP2 PCSK1N REG3A RPL17 SCGN SH2D6 SLC26A2 SOX4 TFF3 TRPM5 ZG16
